Paper: PMC9133311
Source: Rummagene, which extracts columns of genes from supplementary tables. Genes are given as human symbols even where the study used another organism, and not in the table's order.

Column: 11896_2022_Article_9518.nxml--Unnamed_0
Caption: Table **5**  Performance of strong elements for Rate1 and Rate9, for total panel, and four three groups of mindsetsA5A6B2C6E1E5E6A1C2C5
Genes (7): ACKR2, ATP5PF, DIO2, DIO3, F3, PLEKHM1, TWF1
